Paper: PMC4326277
Source: Rummagene, which extracts columns of genes from supplementary tables. Genes are given as human symbols even where the study used another organism, and not in the table's order.

Column: pone.0118292.s001.xls-139_candidate_genes-Gene
Caption: (**S1 Table**)  The list of 139 candidate genes, which are all related to at least one QoL-domain.(XLS)  Click here for additional data file
Genes (135): ABCB1 ABCC4 ACE ADCY7 ADRB2 AGT AKT1 AMPD1 ANG APOE AR AVPR1A AVPR1B BCL11A BDNF BTRC CAMK2A CASP8 CASP9 CCL11 CCL2 CCL24 CCL26 CCL3 CD19 CD3E CDKN2A CDKN2B CHI3L1 CHRNA4 CLOCK CNTF COMT CREB1 CREBBP CRHBP CRHR1 CRHR2 CRP CRY2 CX3CR1 CXCL11 CXCL8 CXCL9 CYP2B6 CYP2C9 CYP2D6 CYP3A4 DBH DPYD DPYS DRD2 DRD4 ESR1 FKBP5 GABRB2 GCH1 GLDC GNAL GNAS GNB3 GRIN1 GRIN2A GRIN2B GSK3B GSTP1 GSTZ1 HBS1L HCRTR2 HLA-DRB1 HTR2A IFNG IL10 IL12A IL12B IL15 IL18 IL1A IL1B IL1RN IL2 IL4 IL4R IL5 IL6 IL7 KAT2B LIPG MAOA MC2R MGMT MIF MPO MTHFR MTR MYB MYLK NGFR NOS3 NPSR1 NPY NR3C1 NR3C2 OPRM1 OXTR PCLO PER2 PER3 PLA2G2A POMC PPARGC1A PRKACA PSMB4 PSMD9 PTGS2 RHBDF2 SCN9A SERPINA6 SERPINE1 SLC18A2 SLC29A3 SLC6A3 SLC6A4 SYNJ2 TBX21 TGFB1 TIMELESS TNF TYMS UCN3 UGT1A1 UGT2B7 UMPS VGF WNK1
